Paper: PMC8599399
Gene lists read by software from the paper's tables and supplementary files (Rummagene). Names were converted to human gene symbols, whatever the organism studied; row order is not kept.

Column: 12015_2021_10204_MOESM2_ESM.xlsx-Primer_human-Human
Caption: Publicly available transcriptome datasets (GEO series accession number: GSE**1**)  (XLSX 34 kb)
Genes (16): CRK, PDGFA, FGF2, KDR, PDGFB, CD44, FLT1, WNT4, RAF1, GRB2, ITGAV, ELK1, PDGFD, VEGFA, STAT1, WNT2B
